Paper: PMC9389016
Source: Rummagene, which extracts columns of genes from supplementary tables. Genes are given as human symbols even where the study used another organism, and not in the table's order.

Column: Table1.DOCX-0-Targets
Caption: Click here for additional data file
Genes (6): DAO, GAA, HK1, MAOA, MAOB, PYGM
